Paper: PMC9365552
Source: Rummagene, which extracts columns of genes from supplementary tables. Genes are given as human symbols even where the study used another organism, and not in the table's order.

Column: aging-14-204185-s003.docx-0-Gene_name
Caption: were 335 DEGs, of which 234 were upregulated and 101 were downregulated (Figure 3A, **Supplementary Table 2**)
Genes (298): ADM ADORA2B AEN AGO2 AGR3 AKIRIN2 AKR1B10 ANKRD37 ANKRD50 ANOS1 APCDD1 AQP11 ARC AREG ARG2 ARHGAP18 ARL14 ASNS ATF3 BCL10 BCL11B BCL2L11 BHLHE40 BIRC3 C11orf96 C1orf54 C3orf52 C6orf141 C9orf152 C9orf72 CABYR CALCR CARD10 CBR3 CCDC150 CCN1 CCNL1 CDK6 CDKN1A CDKN2B CEBPG CHAC1 CHD2 CIART CLK1 CORO2A CPEB4 CREG2 CSRNP1 CSRP2 CXCL8 DAPP1 DBP DDIT3 DEDD2 DIO2 DNAJA4 DNAJB1 DNAJB4 DNM3 DNMBP DNTTIP2 DOCK11 DOCK4 DTX4 DUSP1 DUSP14 DUSP5 DUSP6 E2F6 E2F7 EGR1 EGR2 EGR3 EGR4 EID3 EIF3C EPHA2 EPHA3 EPHA7 ERN1 ERRFI1 ETS2 F2RL1 FAM53C FAS FBN2 FBXO30 FGFR2 FHL2 FILIP1L FOS FOSB FOSL1 FOSL2 FOXC1 FOXQ1 FRMD4A FUT9 FZD2 FZD4 GABARAPL1 GABBR2 GADD45A GADD45B GALNT12 GATA2 GCLC GCLM GCNA GDF15 GEM GLCE GLDN GPATCH2L GREB1 H2AC15 HBEGF HEY2 HMOX1 HS3ST3A1 HSPA6 HSPB8 ICOSLG IER5 IFIT1 IFRD1 IGDCC3 IGFBP4 IKZF2 IL1R1 IL20RB IL6R INHBA IRAK1BP1 IRAK2 IRS2 ISG20 ITGB8 ITPKC JMJD6 KALRN KBTBD3 KCNE4 KCNJ3 KCNJ8 KCTD9 KDM3A KLF10 KLF2 KLF6 KLHL21 KRT13 LFNG LHX4 LIF LIPG LMO3 LONRF2 LRRC15 LSMEM1 LYAR MAFF MAFG MAFK MAP1B MAP1LC3B MAP3K14 MARCKS MC4R MDM2 MICB MKX MMP16 MOB3C MROH2A MXD1 MYADM MYB MYC NAPEPLD NBEA NBPF8 NCKAP5 NCOA7 NDRG1 NECTIN3 NFKB2 NFKBIE NHLH2 NHS NOCT NOP16 NPAS3 NPY1R NR4A3 NRK NUP58 NUP98 OSER1 OSGIN1 OVOL1 PARP9 PCDH10 PCDH7 PCF11 PDE5A PGM2L1 PGR PHLDA1 PHLDA3 PIK3C2B PIK3R3 PIM1 PITHD1 PKIB PLAC1 PLAUR PMAIP1 PPIF PPP1R15A PPP1R3C PPRC1 PRR15L PTGR1 RAB27B RAMP3 RASSF1 RBM24 RELT RGCC RGS2 RIPK4 RIT1 RND1 RNF144B RNF43 RWDD2A SALL4 SAMD13 SELENOI SEMA3D SERPINB8 SERTAD1 SERTAD2 SESN2 SKIDA1 SKP2 SLC25A25 SLC25A33 SLC3A2 SLC47A1 SLC7A11 SLC7A5 SLC8A1 SLCO4C1 SLITRK1 SNAI2 SOCS1 SOX2 SPRY1 SRXN1 ST8SIA4 STC2 STK17A STON1 STYK1 SUOX SYNPO2 TBC1D32 TET1 TIPARP TMOD2 TMPRSS3 TMTC2 TNFRSF10A TNFRSF10B TNFSF9 TNS3 TRAF5 TRERF1 TRIB1 TXNRD1 UBALD2 UNKL VAT1L VEGFA YRDC ZBTB21 ZBTB43 ZCCHC2 ZFAND2A ZFP36 ZNF473 ZNF547 ZNF654 ZNF704 ZNF792
